Source: Rummagene, which extracts columns of genes from supplementary tables. Genes are given as human symbols even where the study used another organism, and not in the table's order.

Genes (24): BATF2, BST2, CCL5, CMPK2, CX3CL1, CXCL10, CXCL11, ETV7, GBP4, IDO1, IFIT1, IFIT2, IFIT3, IFNB1, IFNL1, IFNL2, IFNL3, KLHDC7B, MX2, OAS2, RSAD2, SLC15A3, TRIM22, ZBP1
Column: fmicb-11-01580.nxml--IAV_vs_mock
Caption: RV at 6 hpi, we focused on the comparison for 12 and 24 hpi (**Table 1**)  Top 20 upregulated DEGs when compared with mock-infected cellsGene nameIFNL2IFNL3IFNB1IFNL1AC011511.5FAPTULP2RPL7P19ZBP1AL133163.1ICAM5CXCL10RSAD2BATF2IFIT2MX2IFIT1OAS2IFIT3CMPK2CXCL11IDO1TRIM22KLHDC7BSLC15A3GBP4ETV7BST2

Genes (25): BATF2, CCL22, CCL5, CD69, CSF3, CX3CL1, CXCL10, CXCL11, CXCL9, CXorf49B, GBP4, GBP5, HSPA6, IDO1, IFNB1, IFNL1, IFNL2, IFNL3, IL6, LRP2, MX2, OASL, RSAD2, TNF, ZBP1
Column: fmicb-11-01580.nxml--RV_vs_mock

Genes (25): BATF2, BST2, CMPK2, CXCL10, CXCL11, ETV7, FAP, GBP4, ICAM5, IDO1, IFIT1, IFIT2, IFIT3, IFNB1, IFNL1, IFNL2, IFNL3, KLHDC7B, MX2, OAS2, RSAD2, SLC15A3, TRIM22, TULP2, ZBP1
Column: fmicb-11-01580.nxml--Unnamed_5

Genes (656): ABL1, ACAA2, ACADVL, ACER2, ACTL6A, ADAM8, ADD1, ADNP2, AGER, AGR2, AKR1B1, AKT3, ALKBH1, ALKBH2, ALKBH5, AMFR, ANKS4B, AP5Z1, APBB1, APP, ARFGAP1, ARG2, ARHGEF2, ARL6IP5, ASCC3, ASF1A, ASNS, ATAD5, ATF6B, ATG13, ATM, ATP2A1, ATP5IF1, ATP6V0D1, ATR, AURKA, BCAP31, BCL2, BCL2A1, BCL3, BFAR, BIVM, BLM, BMPR1A, BOK, BRAF, BRCA1, BRF2, BRIP1, BTG2, BTRC, CA2, CADPS2, CALR, CAMK2D, CAMK2G, CAMKK2, CASP3, CBL, CBX1, CBX3, CCAR2, CCDC88C, CCL2, CCNA2, CCNB1, CDC14B, CDC25C, CDC37, CDC42, CDC7, CDCA5, CDK2, CDK5RAP3, CDKN2AIP, CEBPB, CEP164, CHAF1A, CHEK1, CHORDC1, CLOCK, CLSPN, CNOT11, CNOT12, CNOT7, CNOT9, COMT, COPS2, COPS7B, CPEB4, CREB3, CREBBP, CRKL, CRY1, CSNK1E, CST3, CTC1, CTNNA1, CUL1, CUL3, CYLD, DAG1, DCLRE1A, DCTN1, DDAH1, DDB2, DDRGK1, DDX1, DDX11, DDX39B, DEPDC5, DERL2, DNA2, DNAJB11, DNAJB2, DNAJB6, DNAJB9, DNAJC15, DNAJC3, DNMT3A, DNMT3B, DONSON, DOT1L, DTL, DUSP10, DVL2, DVL3, DYRK1A, E2F8, ECPAS, ECT2, EDEM1, EEF2, EEF2K, EHMT2, EIF2A, EIF2AK1, EIF2B5, EIF2S1, EIF4G1, ELOB, ELOC, EMC10, EME2, ENO1, EP300, EPC2, ERCC1, ERLIN1, ERN1, ERP29, ERP44, ESCO2, ETS1, EXD2, EXO1, EXTL2, EXTL3, EYA3, EZH2, FAAP100, FAM168A, FAN1, FANCA, FANCB, FANCC, FANCD2, FANCG, FANCI, FANCL, FANCM, FBXO17, FBXO22, FBXO45, FEM1B, FEN1, FICD, FIGNL1, FKBP14, FKTN, FLOT1, FNIP2, FOXM1, FOXO4, FTO, FUT8, FXR1, FYN, FZD1, GADD45B, GAS2L1, GATA6, GCH1, GEN1, GIGYF2, GINS2, GINS4, GORASP2, GPX1, GPX8, GRN, GSTP1, GTF2H2C, GTSE1, GUCY1A1, H2AX, HACD3, HAS2, HDAC3, HDAC6, HELQ, HERPUD2, HIF1AN, HILPDA, HIPK2, HLA-G, HM13, HMCES, HMGCR, HMGN1, HNRNPD, HNRNPK, HP1BP3, HPF1, HSBP1, HSF2, HSPA1L, HSPB1, HSPB8, HSPD1, HUS1, HYOU1, IER5, IGHMBP2, IKBKB, IKBKE, IL1B, INAVA, ING2, ING4, INO80, INO80C, INSIG1, INTS7, IRAK4, IRF3, JKAMP, KARS1, KAT6A, KAT7, KDM1A, KDM6B, KIN, KLF2, KLHDC10, KMT5B, LAMB2, LANCL1, LIG1, LONP1, LRP1, LRRC8C, LYN, MACROD2, MAGI3, MAN1B1, MAP1LC3B, MAP2K5, MAP2K7, MAP3K11, MAP3K14, MAP3K3, MAP3K4, MAP3K5, MAP3K7, MAP3K9, MAP4K5, MAPK1, MAPK14, MAPK7, MAPK8IP1, MAPK8IP3, MAPK9, MAPKAPK5, MAPT, MARCHF6, MARS1, MARVELD3, MBD4, MBTPS1, MCM10, MCM2, MCM5, MCM6, MCM7, MCM8, MCM9, MDC1, MDFIC, MDM2, MEAK7, MECOM, MEIOC, MEN1, METTL3, MIEF1, MINK1, MIOS, MLH3, MMS19, MMS22L, MORC2, MORF4L1, MRE11, MRPS35, MSH2, MSH6, MTR, MUC1, MUL1, MYB, MYBBP1A, MYDGF, MYLK, MYO6, MYOF, NABP1, NCF2, NCK1, NCOA6, NCOR1, NDC1, NEFL, NEIL3, NEK4, NEK6, NF1, NFATC2, NFATC4, NFE2L1, NFE2L2, NFKB1, NIPBL, NOD2, NOP53, NOS3, NOTCH1, NPAS2, NPEPPS, NPLOC4, NPM1, NR4A3, NRBF2, NREP, NSD2, NUAK1, NUCKS1, NUDT16, NUP107, NUP133, NUP153, NUP155, NUP188, NUP214, NUP37, NUP43, NUP50, NUP58, NUP85, OGG1, OS9, OSER1, OXR1, OXSR1, P4HB, PAFAH1B1, PAK1, PAK4, PARK7, PARP1, PARP16, PARP2, PARP3, PARP6, PARPBP, PBK, PCBP4, PCNA, PCSK9, PDCD10, PDCL3, PDGFD, PDIA3, PDIA4, PDIA5, PDIA6, PDK1, PDK2, PDK3, PDS5A, PDS5B, PEA15, PER1, PHLDA3, PIF1, PIK3R4, PKD2, PLAGL1, PLEKHA1, PLK2, PMS1, PMS2, POLA1, POLD1, POLD3, POLE2, POLH, POLQ, POLR2B, POLR2D, POLR2G, POLR2H, POLR2L, POT1, PPARGC1A, PPM1D, PPP1R15B, PPP4C, PPP4R2, PPP5C, PRDX1, PRDX5, PRKAA1, PRKAA2, PRKACA, PRKD1, PRMT1, PSMA1, PSMA6, PSMB1, PSMB6, PSMB7, PSMC1, PSMC3, PSMC4, PSMC5, PSMD10, PSMD12, PSMD13, PSMD14, PSMD3, PSMD4, PSMD8, PSME4, PSMF1, PTEN, PTGES3, PTK2B, PTN, PTPN2, RAD1, RAD18, RAD23A, RAD51, RADX, RAE1, RALB, RANBP2, RAP2A, RASGRP1, RBBP5, RBBP7, RBBP8, RBL1, RBL2, RBX1, RECQL4, REST, REV3L, REXO4, RFC1, RFC3, RFC4, RFC5, RFWD3, RHBDD2, RHOA, RHOB, RMI2, RNF113A, RNF126, RNF169, RNF185, ROMO1, RPA1, RPA3, RPL26, RRAGD, RUVBL1, RUVBL2, SASH1, SCAP, SCARA5, SDF2L1, SEC13, SEC16A, SEC61B, SELENOK, SERP1, SESN1, SETX, SFR1, SGTB, SH3RF1, SH3RF2, SHC1, SHLD2, SHPRH, SIRPA, SKIL, SKP1, SLC29A1, SLC30A9, SLC35A4, SLC9A1, SLF2, SLK, SLU7, SMARCAL1, SMC3, SMC5, SMURF1, SNAI1, SNAI2, SOD1, SOD3, SPAG9, SPP1, SRD5A1, SRF, SSR1, STAC, STAT6, STK10, STK3, STOX1, STRADB, STXBP4, SUPT16H, SUV39H1, SUV39H2, SVIP, SYK, TAB1, TAB3, TAF9, TANK, TARDBP, TBC1D24, TBX3, TDP1, TDP2, TENT4A, TERF2IP, TEX15, TFAP4, TFDP1, TFIP11, TFPI2, THOC1, TIAM1, TIGAR, TLK1, TLN1, TMBIM6, TMCO1, TMEM129, TMEM259, TMEM33, TMTC3, TMUB1, TMUB2, TNC, TNFRSF10B, TNFRSF11A, TNFRSF19, TNFRSF1B, TNRC6A, TONSL, TOPORS, TP53BP1, TPP1, TPR, TRAF1, TRAF2, TRAF4, TRAF6, TRIM39, TRIP13, TRPV4, TRRAP, TSC1, TSPO, TSPYL2, TTC5, UBA1, UBB, UBE2B, UBE2E2, UBE2G2, UBE2J2, UBE2K, UBE4A, UBQLN1, UBQLN2, UBQLN4, UBR5, UBXN1, UCHL5, UFD1, UFL1, UFM1, UHRF1, ULK3, UNG, UPP1, USP14, USP16, USP28, USP3, USP43, USP45, USP47, VKORC1L1, WDHD1, WDR59, WDR76, WRN, XDH, XRCC2, XRCC3, XRCC4, XRCC5, YBX3, YWHAE, ZBTB38, ZBTB4, ZBTB40, ZBTB47, ZC3H12A, ZDHHC16, ZNF277, ZNF365, ZNF385A, ZNF622, ZNF830
Column: Data_Sheet_7.XLSX-IBV_GOBP_cellResponseToStress_12hpi-ensembl_ID
Caption: like CCL2, IL1B, or CD34 that were not differentially regulated by IAV and RV (**Supplementary Data S7**)  Click here for additional data file

Genes (655): ABL1, ACAA2, ACADVL, ACER2, ACTL6A, ADAM8, ADD1, ADNP2, AGER, AGR2, AKR1B1, AKT3, ALKBH1, ALKBH2, ALKBH5, AMFR, ANKS4B, AP5Z1, APBB1, APP, ARFGAP1, ARG2, ARHGEF2, ARL6IP5, ASCC3, ASF1A, ASNS, ATAD5, ATF6B, ATG13, ATM, ATP2A1, ATP5IF1, ATP6V0D1, ATR, AURKA, BCAP31, BCL2, BCL2A1, BCL3, BFAR, BIVM, BLM, BMPR1A, BOK, BRAF, BRCA1, BRF2, BRIP1, BTG2, BTRC, CA2, CADPS2, CALR, CAMK2D, CAMK2G, CAMKK2, CASP3, CBL, CBX1, CBX3, CCAR2, CCDC88C, CCL2, CCNA2, CCNB1, CDC14B, CDC25C, CDC37, CDC42, CDC7, CDCA5, CDK2, CDK5RAP3, CDKN2AIP, CEBPB, CEP164, CHAF1A, CHEK1, CHORDC1, CLOCK, CLSPN, CNOT11, CNOT12, CNOT7, CNOT9, COMT, COPS2, COPS7B, CPEB4, CREB3, CREBBP, CRKL, CRY1, CSNK1E, CST3, CTC1, CTNNA1, CUL1, CUL3, CYLD, DAG1, DCLRE1A, DCTN1, DDAH1, DDB2, DDRGK1, DDX1, DDX11, DDX39B, DEPDC5, DERL2, DNA2, DNAJB11, DNAJB2, DNAJB6, DNAJB9, DNAJC15, DNAJC3, DNMT3A, DNMT3B, DONSON, DOT1L, DTL, DUSP10, DVL2, DVL3, DYRK1A, E2F8, ECPAS, ECT2, EDEM1, EEF2, EEF2K, EHMT2, EIF2A, EIF2AK1, EIF2B5, EIF2S1, EIF4G1, ELOB, ELOC, EMC10, EME2, ENO1, EP300, EPC2, ERCC1, ERLIN1, ERN1, ERP29, ERP44, ESCO2, ETS1, EXD2, EXO1, EXTL2, EXTL3, EYA3, EZH2, FAAP100, FAM168A, FAN1, FANCA, FANCB, FANCC, FANCD2, FANCG, FANCI, FANCL, FANCM, FBXO17, FBXO22, FBXO45, FEM1B, FEN1, FICD, FIGNL1, FKBP14, FKTN, FLOT1, FNIP2, FOXM1, FOXO4, FTO, FUT8, FXR1, FYN, FZD1, GADD45B, GAS2L1, GATA6, GCH1, GEN1, GIGYF2, GINS2, GINS4, GORASP2, GPX1, GPX8, GRN, GSTP1, GTF2H2C, GTSE1, GUCY1A1, H2AX, HACD3, HAS2, HDAC3, HDAC6, HELQ, HERPUD2, HIF1AN, HILPDA, HIPK2, HLA-G, HM13, HMCES, HMGCR, HMGN1, HNRNPD, HNRNPK, HP1BP3, HPF1, HSBP1, HSF2, HSPA1L, HSPB1, HSPB8, HSPD1, HUS1, HYOU1, IER5, IGHMBP2, IKBKB, IKBKE, IL1B, INAVA, ING2, ING4, INO80, INO80C, INSIG1, INTS7, IRF3, JKAMP, KARS1, KAT6A, KAT7, KDM1A, KDM6B, KIN, KLF2, KLHDC10, KMT5B, LAMB2, LANCL1, LIG1, LONP1, LRP1, LRRC8C, LYN, MACROD2, MAGI3, MAN1B1, MAP1LC3B, MAP2K5, MAP2K7, MAP3K11, MAP3K14, MAP3K3, MAP3K4, MAP3K5, MAP3K7, MAP3K9, MAP4K5, MAPK1, MAPK14, MAPK7, MAPK8IP1, MAPK8IP3, MAPK9, MAPKAPK5, MAPT, MARCHF6, MARS1, MARVELD3, MBD4, MBTPS1, MCM10, MCM2, MCM5, MCM6, MCM7, MCM8, MCM9, MDC1, MDFIC, MDM2, MEAK7, MECOM, MEIOC, MEN1, METTL3, MIEF1, MINK1, MIOS, MLH3, MMS19, MMS22L, MORC2, MORF4L1, MRE11, MRPS35, MSH2, MSH6, MTR, MUC1, MUL1, MYB, MYBBP1A, MYDGF, MYLK, MYO6, MYOF, NABP1, NCF2, NCK1, NCOA6, NCOR1, NDC1, NEFL, NEIL3, NEK4, NEK6, NF1, NFATC2, NFATC4, NFE2L1, NFE2L2, NFKB1, NIPBL, NOD2, NOP53, NOS3, NOTCH1, NPAS2, NPEPPS, NPLOC4, NPM1, NR4A3, NRBF2, NREP, NSD2, NUAK1, NUCKS1, NUDT16, NUP107, NUP133, NUP153, NUP155, NUP188, NUP214, NUP37, NUP43, NUP50, NUP58, NUP85, OGG1, OS9, OSER1, OXR1, OXSR1, P4HB, PAFAH1B1, PAK1, PAK4, PARK7, PARP1, PARP16, PARP2, PARP3, PARP6, PARPBP, PBK, PCBP4, PCNA, PCSK9, PDCD10, PDCL3, PDGFD, PDIA3, PDIA4, PDIA5, PDIA6, PDK1, PDK2, PDK3, PDS5A, PDS5B, PEA15, PER1, PHLDA3, PIF1, PIK3R4, PKD2, PLAGL1, PLEKHA1, PLK2, PMS1, PMS2, POLA1, POLD1, POLD3, POLE2, POLH, POLQ, POLR2B, POLR2D, POLR2G, POLR2H, POLR2L, POT1, PPARGC1A, PPM1D, PPP1R15B, PPP4C, PPP4R2, PPP5C, PRDX1, PRDX5, PRKAA1, PRKAA2, PRKACA, PRKD1, PRMT1, PSMA1, PSMA6, PSMB1, PSMB6, PSMB7, PSMC1, PSMC3, PSMC4, PSMC5, PSMD10, PSMD12, PSMD13, PSMD14, PSMD3, PSMD4, PSMD8, PSME4, PSMF1, PTEN, PTGES3, PTK2B, PTN, PTPN2, RAD1, RAD18, RAD23A, RAD51, RADX, RAE1, RALB, RANBP2, RAP2A, RASGRP1, RBBP5, RBBP7, RBBP8, RBL1, RBL2, RBX1, RECQL4, REST, REV3L, REXO4, RFC1, RFC3, RFC4, RFC5, RFWD3, RHBDD2, RHOA, RHOB, RMI2, RNF113A, RNF126, RNF169, RNF185, ROMO1, RPA1, RPA3, RPL26, RRAGD, RUVBL1, RUVBL2, SASH1, SCAP, SCARA5, SDF2L1, SEC13, SEC16A, SEC61B, SELENOK, SERP1, SESN1, SETX, SFR1, SGTB, SH3RF1, SH3RF2, SHC1, SHLD2, SHPRH, SIRPA, SKIL, SKP1, SLC29A1, SLC30A9, SLC35A4, SLC9A1, SLF2, SLK, SLU7, SMARCAL1, SMC3, SMC5, SMURF1, SNAI1, SNAI2, SOD1, SOD2, SOD3, SPAG9, SPP1, SRD5A1, SRF, SSR1, STAC, STAT6, STK10, STK3, STOX1, STRADB, STXBP4, SUPT16H, SUV39H1, SUV39H2, SVIP, SYK, TAB1, TAB3, TAF9, TANK, TARDBP, TBC1D24, TBX3, TDP1, TDP2, TENT4A, TERF2IP, TEX15, TFAP4, TFDP1, TFIP11, TFPI2, THOC1, TIAM1, TIGAR, TLK1, TLN1, TMBIM6, TMCO1, TMEM129, TMEM259, TMEM33, TMTC3, TMUB1, TMUB2, TNC, TNFRSF10B, TNFRSF11A, TNFRSF19, TNFRSF1B, TNRC6A, TONSL, TOPORS, TP53BP1, TPP1, TPR, TRAF1, TRAF2, TRAF4, TRAF6, TRIM39, TRIP13, TRPV4, TRRAP, TSC1, TSPO, TSPYL2, TTC5, UBA1, UBB, UBE2B, UBE2E2, UBE2G2, UBE2J2, UBE2K, UBE4A, UBQLN1, UBQLN2, UBQLN4, UBR5, UBXN1, UCHL5, UFD1, UFL1, UFM1, UHRF1, UNG, UPP1, USP14, USP16, USP28, USP3, USP43, USP45, USP47, VKORC1L1, WDHD1, WDR59, WDR76, WRN, XDH, XRCC2, XRCC3, XRCC4, XRCC5, YBX3, YWHAE, ZBTB38, ZBTB4, ZBTB40, ZBTB47, ZC3H12A, ZDHHC16, ZNF277, ZNF365, ZNF385A, ZNF622, ZNF830
Column: Data_Sheet_7.XLSX-IBV_GOBP_cellResponseToStress_12hpi-gene_Symbol
Caption: like CCL2, IL1B, or CD34 that were not differentially regulated by IAV and RV (**Supplementary Data S7**)  Click here for additional data file

Genes (576): AAAS, AATF, ACD, ACTL6A, ACTR2, ADAM8, ADD1, AGER, AGR2, AK4, AKR1B1, AKT1, ALDH3B1, ALKBH5, AMFR, ANKS4B, ANXA1, APAF1, APBB1, APC, AQP3, ARG2, ARHGEF10L, ARID2, ASH2L, ATAD5, ATF6B, ATG10, ATG13, ATG14, ATM, ATP23, ATP2A1, ATP5IF1, ATRX, AXL, BAG1, BAG3, BAG5, BCL2A1, BCL2L2, BCL3, BFAR, BHLHA15, BIVM, BLM, BMP2, BMPR2, BNIP3, BOK, BRAF, BRCA1, BRCC3, BRF2, BTG2, BTRC, CA9, CALR, CAMK2G, CANX, CARM1, CASP9, CASR, CBL, CBS, CBX1, CCDC47, CCL2, CD34, CD44, CDC7, CDK1, CDK5RAP3, CDKN2A, CDKN2AIP, CDKN2B, CEP63, CERS2, CHAF1A, CHCHD2, CHD2, CHD6, CHORDC1, CIB1, CLGN, CLOCK, CNOT1, CNOT10, CNOT12, CNOT6, CNOT6L, CNOT7, CNOT8, CPEB4, CREB3, CREB3L2, CREB3L4, CTC1, CTDSP2, CTSV, CUL4A, CYBA, DAG1, DAP, DAPK1, DBNL, DCLRE1A, DDIT4, DDX1, DDX39B, DEK, DERL2, DLG1, DNA2, DNAJB1, DNAJB2, DNAJB6, DNAJC10, DNAJC18, DNAJC3, DNMT3B, DSC2, DUSP10, DUSP19, DUSP3, DVL2, DVL3, DYRK1A, DYRK3, E2F1, E2F8, ECT2, EEF2K, EEPD1, EGFR, EGLN1, EGLN3, EIF2A, EIF2AK1, EIF2AK3, EIF4EBP1, EIF4G1, ELOB, ELOC, ENO1, EP300, EPHA4, ERLIN1, ERP44, ETV5, EXD2, EXO1, EXTL3, EZH2, EZR, FANCC, FANCD2, FANCG, FANCI, FBXO2, FBXO5, FBXW11, FBXW7, FGD2, FH, FIGNL1, FKBP4, FKTN, FNIP1, FOS, FOXM1, FOXRED2, FTO, FUS, FYN, FZD1, FZD4, FZD7, FZR1, G6PD, GADD45B, GAS2L1, GBA1, GEN1, GINS2, GINS4, GJB2, GLUL, GNB1, GNL1, GPR37L1, GPS1, GPX1, GPX2, GRB2, GUCY1A1, H4C14, H4C9, HDAC3, HDAC6, HELQ, HERPUD2, HFE, HIF1AN, HIGD1A, HILPDA, HIPK1, HIPK2, HLA-G, HM13, HMCES, HMGA1, HMGA2, HMGB1, HMGB2, HNRNPL, HPF1, HSBP1, HSBP1L1, HSP90AA1, HSP90AB1, HSP90B1, HSPA1A, HSPA1L, HSPB1, HSPB8, HSPH1, HUS1, HUWE1, IKBKB, IL1B, INAVA, ING2, ING4, INO80E, INSIG2, ISL1, JKAMP, JMY, KAT5, KAT7, KDM1A, KDM6B, KIN, KLHDC10, KLHDC3, KMT5B, KRAS, LANCL1, LARS1, LCN2, LIG4, LIMD1, LMNA, LYN, MAGI3, MANF, MAP2K7, MAP3K11, MAP3K14, MAP3K2, MAP3K21, MAP3K3, MAP3K4, MAP3K5, MAP3K6, MAP3K9, MAP4K2, MAP4K4, MAPK8IP1, MAPK8IP3, MAPK9, MAPKAP1, MARCHF6, MCM2, MCM4, MCM5, MCM6, MCM7, MCM8, MECOM, MEIOC, MET, MID1, MINK1, MLST8, MMS19, MMS22L, MORF4L2, MPG, MRNIP, MSH2, MSH6, MSX1, MTR, MUL1, MYDGF, MYEF2, MYO6, NABP1, NACC2, NBR1, NCK1, NCOA6, NCOR1, NEDD4, NEIL3, NEK4, NEK6, NF1, NFE2L2, NFKB1, NIPBL, NONO, NOP53, NPAS2, NPRL3, NR4A2, NR4A3, NRBF2, NREP, NSMCE2, NUDT15, NUDT16, NUP107, NUP133, NUP214, NUP37, NUP43, NUP50, NUP85, OGG1, OSER1, OTUB1, OXR1, OXSR1, P4HB, PAFAH1B1, PAK1, PARK7, PARP1, PARP2, PARP4, PARPBP, PCBP4, PCGF2, PCSK9, PDCL3, PDE8A, PDIA3, PDIA6, PDK4, PDS5A, PDS5B, PGK1, PHB2, PHLDA3, PHLPP1, PIGBOS1, PIK3C2B, PIK3R1, PKD2, PKN1, PLAGL1, PMS2, PNKP, POLA1, POLD1, POLD4, POLE, POLE2, POLG, POLI, POLR2A, POLR2J, POLR2K, PPM1D, PPP1R10, PPP2R5B, PPP5C, PRDX1, PREB, PRKAA1, PRKACA, PRKCD, PRKCG, PRKD1, PRKRA, PSMA1, PSMA2, PSMA6, PSMA7, PSMB2, PSMB7, PSMC4, PSMC6, PSMD10, PSMD12, PSMD4, PSME3, PTPN1, PTTG1IP, PXN, RAD23A, RAD51, RADX, RAP2A, RAPGEF1, RASGRP1, RBBP6, RBBP7, RBL1, RBM4, RBPJ, RBX1, RECQL4, RELA, RFC1, RFC2, RFC3, RFC4, RFC5, RGCC, RHNO1, RHOA, RIF1, RNASEH2A, RNASEH2B, RNF103, ROCK2, ROMO1, RORA, RPA1, RPL26, RPS27A, RPS6KA6, RRAGA, RSL1D1, RTN4RL2, SASH1, SCAP, SCARA5, SEC61B, SELENOK, SERPINB6, SETD7, SETX, SFN, SFR1, SGTB, SH3RF1, SHLD3, SIN3A, SIRT7, SKP1, SLC25A24, SLC29A1, SLC2A1, SLC30A9, SLC7A11, SLC9A1, SLK, SMARCB1, SMC1A, SMC3, SMC5, SMUG1, SMURF1, SMYD2, SNAI1, SNAI2, SNCA, SOD1, SOD3, SOX4, SPAG9, SPIDR, SPIRE1, SPRTN, SQSTM1, SRC, SRD5A1, SREBF1, SRF, SSR1, SSRP1, STAU1, STK39, SUPT16H, SUV39H1, SVIP, SYK, SYVN1, TAB1, TAB2, TAB3, TANK, TAOK1, TAOK2, TATDN2, TBX3, TDG, TDP1, TDP2, TENT4A, TERF2IP, TFAP4, TFIP11, THOC5, TIAM1, TICRR, TIMELESS, TIPRL, TLK1, TMTC3, TMUB1, TNC, TNFRSF11A, TNFRSF19, TNFRSF1A, TOMM7, TOPBP1, TP53BP1, TP53INP1, TPD52L1, TPR, TPT1, TRAF1, TRIAP1, TRIM39, TSC1, TSPYL2, TTC5, UBA52, UBB, UBC, UBE2B, UBE2D3, UBE2K, UBE2T, UBE4A, UBR5, UBXN4, UFM1, UGGT1, UHRF1, ULK1, UPP1, USP16, USP28, USP3, USP43, VASN, VKORC1L1, VNN1, WDHD1, WDR45B, WDR48, WDR59, WDR70, WFS1, WIPI2, WRNIP1, XPC, XPR1, XRCC2, YAP1, YBX1, YOD1, YY1, ZDHHC16, ZFP36, ZFP36L1, ZMYND11, ZNF652, ZNF830
Column: Data_Sheet_7.XLSX-IBV_GOBP_cellResponseToStress_24hpi-ensembl_ID
Caption: like CCL2, IL1B, or CD34 that were not differentially regulated by IAV and RV (**Supplementary Data S7**)  Click here for additional data file

Genes (577): AAAS, AATF, ACD, ACTL6A, ACTR2, ADAM8, ADD1, AGER, AGR2, AK4, AKR1B1, AKT1, ALDH3B1, ALKBH5, AMFR, ANKS4B, ANXA1, APAF1, APBB1, APC, AQP3, ARG2, ARHGEF10L, ARID2, ASH2L, ATAD5, ATF6B, ATG10, ATG13, ATG14, ATM, ATP23, ATP2A1, ATP5IF1, ATRX, AXL, BAG1, BAG3, BAG5, BCL2A1, BCL2L2, BCL3, BFAR, BHLHA15, BIVM, BLM, BMP2, BMPR2, BNIP3, BOK, BRAF, BRCA1, BRCC3, BRF2, BTG2, BTRC, CA9, CALR, CAMK2G, CANX, CARM1, CASP9, CASR, CBL, CBS, CBX1, CCDC47, CCL2, CD34, CD44, CDC7, CDK1, CDK5RAP3, CDKN2A, CDKN2AIP, CDKN2B, CEP63, CERS2, CHAF1A, CHCHD2, CHD2, CHD6, CHORDC1, CIB1, CLGN, CLOCK, CNOT1, CNOT10, CNOT12, CNOT6, CNOT6L, CNOT7, CNOT8, CPEB4, CREB3, CREB3L2, CREB3L4, CTC1, CTDSP2, CTSV, CUL4A, CYBA, DAG1, DAP, DAPK1, DBNL, DCLRE1A, DDIT4, DDX1, DDX39B, DEK, DERL2, DLG1, DNA2, DNAJB1, DNAJB2, DNAJB6, DNAJC10, DNAJC18, DNAJC3, DNMT3B, DSC2, DUSP10, DUSP19, DUSP3, DVL2, DVL3, DYRK1A, DYRK3, E2F1, E2F8, ECT2, EEF2K, EEPD1, EGFR, EGLN1, EGLN3, EIF2A, EIF2AK1, EIF2AK3, EIF4EBP1, EIF4G1, ELOB, ELOC, ENO1, EP300, EPHA4, ERLIN1, ERP44, ETV5, EXD2, EXO1, EXTL3, EZH2, EZR, FANCC, FANCD2, FANCG, FANCI, FBXO2, FBXO5, FBXW11, FBXW7, FGD2, FH, FIGNL1, FKBP4, FKTN, FNIP1, FOS, FOXM1, FOXRED2, FTO, FUS, FYN, FZD1, FZD4, FZD7, FZR1, G6PD, GADD45B, GAS2L1, GBA1, GEN1, GINS2, GINS4, GJB2, GLUL, GNB1, GNL1, GPR37L1, GPS1, GPX1, GPX2, GRB2, GUCY1A1, H4C14, H4C9, HDAC3, HDAC6, HELQ, HERPUD2, HFE, HIF1AN, HIGD1A, HILPDA, HIPK1, HIPK2, HLA-G, HM13, HMCES, HMGA1, HMGA2, HMGB1, HMGB2, HNRNPL, HPF1, HSBP1, HSBP1L1, HSP90AA1, HSP90AB1, HSP90B1, HSPA1A, HSPA1L, HSPB1, HSPB8, HSPH1, HUS1, HUWE1, IKBKB, IL1B, INAVA, ING2, ING4, INO80E, INSIG2, ISL1, JKAMP, JMY, KAT5, KAT7, KDM1A, KDM6B, KIN, KLHDC10, KLHDC3, KMT5B, KRAS, LANCL1, LARS1, LCN2, LIG4, LIMD1, LMNA, LYN, MAGI3, MANF, MAP2K7, MAP3K11, MAP3K14, MAP3K2, MAP3K21, MAP3K3, MAP3K4, MAP3K5, MAP3K6, MAP3K9, MAP4K2, MAP4K4, MAPK8IP1, MAPK8IP3, MAPK9, MAPKAP1, MARCHF6, MCM2, MCM4, MCM5, MCM6, MCM7, MCM8, MECOM, MEIOC, MET, MID1, MINK1, MLST8, MMS19, MMS22L, MORF4L2, MPG, MRNIP, MSH2, MSH6, MSX1, MTR, MUL1, MYDGF, MYEF2, MYO6, NABP1, NACC2, NBR1, NCK1, NCOA6, NCOR1, NEDD4, NEIL3, NEK4, NEK6, NF1, NFE2L2, NFKB1, NIPBL, NONO, NOP53, NPAS2, NPRL3, NR4A2, NR4A3, NRBF2, NREP, NSMCE2, NUDT15, NUDT16, NUP107, NUP133, NUP214, NUP37, NUP43, NUP50, NUP85, OGG1, OSER1, OTUB1, OXR1, OXSR1, P4HB, PAFAH1B1, PAK1, PARK7, PARP1, PARP2, PARP4, PARPBP, PCBP4, PCGF2, PCSK9, PDCL3, PDE8A, PDIA3, PDIA6, PDK4, PDS5A, PDS5B, PGK1, PHB2, PHLDA3, PHLPP1, PIGBOS1, PIK3C2B, PIK3R1, PKD2, PKN1, PLAGL1, PMS2, PNKP, POLA1, POLD1, POLD4, POLE, POLE2, POLG, POLI, POLR2A, POLR2J, POLR2K, PPM1D, PPP1R10, PPP2R5B, PPP5C, PRDX1, PREB, PRKAA1, PRKACA, PRKCD, PRKCG, PRKD1, PRKRA, PSMA1, PSMA2, PSMA6, PSMA7, PSMB2, PSMB7, PSMC4, PSMC6, PSMD10, PSMD12, PSMD4, PSME3, PTPN1, PTTG1IP, PXN, RAD23A, RAD51, RADX, RAP2A, RAPGEF1, RASGRP1, RBBP6, RBBP7, RBL1, RBM4, RBPJ, RBX1, RECQL4, RELA, RFC1, RFC2, RFC3, RFC4, RFC5, RGCC, RHNO1, RHOA, RIF1, RNASEH2A, RNASEH2B, RNF103, ROCK2, ROMO1, RORA, RPA1, RPL26, RPS27A, RPS6KA6, RRAGA, RSL1D1, RTN4RL2, SASH1, SCAP, SCARA5, SEC61B, SELENOK, SERPINB6, SETD7, SETX, SFN, SFR1, SGTB, SH3RF1, SHLD3, SIN3A, SIRT7, SKP1, SLC25A24, SLC29A1, SLC2A1, SLC30A9, SLC7A11, SLC9A1, SLK, SMARCB1, SMC1A, SMC3, SMC5, SMUG1, SMURF1, SMYD2, SNAI1, SNAI2, SNCA, SOD1, SOD2, SOD3, SOX4, SPAG9, SPIDR, SPIRE1, SPRTN, SQSTM1, SRC, SRD5A1, SREBF1, SRF, SSR1, SSRP1, STAU1, STK39, SUPT16H, SUV39H1, SVIP, SYK, SYVN1, TAB1, TAB2, TAB3, TANK, TAOK1, TAOK2, TATDN2, TBX3, TDG, TDP1, TDP2, TENT4A, TERF2IP, TFAP4, TFIP11, THOC5, TIAM1, TICRR, TIMELESS, TIPRL, TLK1, TMTC3, TMUB1, TNC, TNFRSF11A, TNFRSF19, TNFRSF1A, TOMM7, TOPBP1, TP53BP1, TP53INP1, TPD52L1, TPR, TPT1, TRAF1, TRIAP1, TRIM39, TSC1, TSPYL2, TTC5, UBA52, UBB, UBC, UBE2B, UBE2D3, UBE2K, UBE2T, UBE4A, UBR5, UBXN4, UFM1, UGGT1, UHRF1, ULK1, UPP1, USP16, USP28, USP3, USP43, VASN, VKORC1L1, VNN1, WDHD1, WDR45B, WDR48, WDR59, WDR70, WFS1, WIPI2, WRNIP1, XPC, XPR1, XRCC2, YAP1, YBX1, YOD1, YY1, ZDHHC16, ZFP36, ZFP36L1, ZMYND11, ZNF652, ZNF830
Column: Data_Sheet_7.XLSX-IBV_GOBP_cellResponseToStress_24hpi-gene_Symbol
Caption: like CCL2, IL1B, or CD34 that were not differentially regulated by IAV and RV (**Supplementary Data S7**)  Click here for additional data file

Genes (20): C2orf69, DDX51, DUSP1, EGR1, FOS, IER3, JUN, JUNB, KLF6, LPIN1, PMAIP1, PPP1R10, RGS2, RHOB, SMAD7, SPRY2, ZFP36, ZFP36L1, ZFP36L2, ZNF217
Column: Data_Sheet_3.XLSX-0hpi-IAV_vs_0hpi-Mock-ensembl_ID; Data_Sheet_3.XLSX-0hpi-IAV_vs_0hpi-Mock-gene_Symbol
Caption: summarized together with log2 of fold changes based on MRN, TPM or RPKM normalization (**Supplementary Data S3**)  Click here for additional data file

Genes (422): ACTB, ACTG1, ACTN4, ADAM9, ADAR, ADPRS, ADRB2, AGRN, AHNAK, AKAP12, AKIRIN1, AMIGO2, AMOTL2, ANGPTL4, ANKRD1, ANXA2, APOL2, APOL6, AREG, ARHGAP32, ARID1A, ARK2N, ARL14, ARRDC4, ATF3, ATF5, ATG16L2, ATP13A3, B2M, B3GNT2, B3GNT5, B4GALT5, BAMBI, BATF2, BBC3, BCL2L1, BIRC3, BNIP3L, BRD8, BTN2A1, CACNG4, CAD, CANX, CASP7, CASP8, CBFB, CBX6, CCN1, CCN2, CCND1, CD24, CD274, CD44, CD55, CD59, CD83, CDKN1A, CEACAM1, CEBPG, CELSR2, CHMP5, CLDN1, CLTRN, CMPK2, COL7A1, CORO1C, CSF1, CSRNP1, CX3CL1, CXCL10, CXCL11, CXCL5, CXCL8, CXCR4, DAB2IP, DAPP1, DCBLD2, DCLRE1C, DCP1A, DDX21, DDX3X, DDX60, DDX60L, DEDD2, DEGS1, DHX58, DKK1, DNAJA4, DRC3, DTX3L, DYNC1H1, EDN1, EEF2, EGFR, EHD4, EIF2AK2, EIF3C, EIF4A2, EIF4G1, ELF3, ELK3, ENO1, EP400, EPHA2, EPSTI1, ERBB2, EREG, ERRFI1, ETS1, ETS2, ETV7, EZR, F3, FASN, FDFT1, FERMT2, FGF2, FGFR2, FLNA, FOSL1, FST, FSTL3, GABRP, GADD45A, GBP1, GBP3, GBP4, GCN1, GOLGA8B, GPRC5A, GPRIN3, GRB7, GRIN2A, H1-0, HBEGF, HCFC1, HELZ2, HERC1, HERC5, HERC6, HIF1A, HIP1R, HK2, HMGCS1, HNF1B, HNRNPH1, HS3ST1, HSH2D, HSP90AA1, HSP90AB1, HSPA1A, HSPA1B, HSPA5, HSPA8, HSPG2, HUWE1, ICAM1, IDI1, IDO1, IFI16, IFI27, IFI44, IFI44L, IFI6, IFIH1, IFIT1, IFIT2, IFIT3, IFIT5, IFITM1, IFITM3, IFNB1, IFNL1, IFNL2, IFNL3, IL15RA, IL1RAP, IL6, INCENP, INHBA, INSIG1, INTS1, IQGAP3, IRAK2, IRF1, IRF2, IRF7, ISG15, ISG20, ITGA2, ITGB1, ITGB4, ITGB6, ITPR3, IVNS1ABP, JUN, KHDC4, KIAA1671, KIF20A, KITLG, KLF4, KLF6, KMT2B, KMT2D, KRT17, KRT18, KRT19, KRT7, KRT8, KRTAP2-3, LAMA5, LAMC1, LAMC2, LAMP3, LAP3, LDLR, LENG8, LGALS3BP, LIF, LMO2, LRATD2, MAFF, MAP2K3, MAP4K4, MARCKS, MASTL, MCL1, MCM5, MEGF8, MET, MKI67, MOB3C, MSMO1, MTAP, MTHFD2, MUC5AC, MX1, MX2, MYADM, MYD88, MYH9, N4BP1, NAMPT, NBEAL2, NCOA7, NEDD1, NF2, NFKBIA, NIPAL4, NKTR, NLRC5, NNMT, NR1D1, NR2F2, NRGN, NSD1, NT5C3A, NT5E, OAS1, OAS2, OAS3, OASL, OGFR, ONECUT3, OSMR, PABPC1L, PALLD, PALMD, PARP10, PARP12, PARP14, PARP9, PDE5A, PDGFB, PEG10, PHLDA1, PICALM, PIK3AP1, PITPNB, PKD1, PLAU, PLAUR, PLEC, PLEKHA4, PLSCR1, PLXNA3, PMAIP1, PMEPA1, PML, PNPT1, POLE, POLR3G, PPM1K, PPP1R10, PPP1R15A, PRAG1, PRKD2, PRKDC, PRPF8, PRR15, PRRG1, PSMD3, PTPRF, RAI14, RASA1, RASGRP3, RBM14, RBM43, RECQL4, RHOT2, RIGI, RND3, RNF122, RNF19B, RSAD2, RTP4, SAMD9, SAMD9L, SAMHD1, SCD, SDC4, SDK1, SEC14L1, SEC61A1, SEMA7A, SERPINB9, SH2B1, SH2B3, SHISA5, SHROOM3, SINHCAF, SLC20A1, SLC2A1, SLC39A10, SLC4A7, SLC7A11, SLFN5, SOCS1, SOCS3, SOX9, SP100, SP110, SPATA13, SPP1, SPSB1, SPTAN1, SPTBN1, SPTBN2, SRRM2, SRSF7, ST3GAL1, STARD4, STAT1, STAT2, SYT13, TAP1, TDRD7, TENT5A, TFRC, TGFA, TGM2, THBS1, THEMIS2, TINAGL1, TIPARP, TLDC2, TM4SF1, TMEM140, TMSB4X, TNFAIP3, TNFRSF10A, TNFRSF10B, TNFRSF21, TNFSF10, TNRC18, TNS3, TOP2A, TOP3A, TPM1, TRAM1, TRANK1, TRIB1, TRIM14, TRIM21, TRIM22, TRIM25, TRIM26, TRIM28, TRIM38, TRIM5, TRIM56, TRIM69, TTC39B, TUBA1C, TUBA4A, TXNIP, UBASH3B, UBC, UBE2H, UBE2L6, UGGT1, USP18, VAV3, VEGFA, WDR90, WNK2, WNT7A, WWTR1, XAF1, ZBTB33, ZBTB42, ZC3HAV1, ZCCHC14, ZCCHC2, ZFHX3, ZFP36L1, ZFP36L2, ZMIZ2, ZNF107, ZNF445, ZNFX1, ZZEF1
Column: Data_Sheet_3.XLSX-6hpi-IAV_vs_6hpi-Mock-ensembl_ID
Caption: summarized together with log2 of fold changes based on MRN, TPM or RPKM normalization (**Supplementary Data S3**)  Click here for additional data file

Genes (435): ACTB, ACTG1, ACTN4, ADAM9, ADAR, ADPRS, ADRB2, AGRN, AHNAK, AKAP12, AKIRIN1, AMIGO2, AMOTL2, ANGPTL4, ANKRD1, ANXA2, APOL2, APOL6, AREG, ARHGAP32, ARID1A, ARK2N, ARL14, ARRDC4, ATF3, ATF5, ATG16L2, ATP13A3, B2M, B3GNT2, B3GNT5, B4GALT5, BAMBI, BATF2, BBC3, BCL2L1, BIRC3, BNIP3L, BRD8, BTN2A1, CACNG4, CAD, CANX, CASP7, CASP8, CBFB, CBX6, CCN1, CCN2, CCND1, CD24, CD274, CD44, CD55, CD59, CD83, CDKN1A, CEACAM1, CEBPG, CELSR2, CHMP5, CLDN1, CLTRN, CMPK2, COL7A1, CORO1C, CSF1, CSRNP1, CX3CL1, CXCL10, CXCL11, CXCL5, CXCL8, CXCR4, DAB2IP, DAPP1, DCBLD2, DCLRE1C, DCP1A, DDX21, DDX3X, DDX60, DDX60L, DEDD2, DEGS1, DHX58, DKK1, DNAJA4, DRC3, DTX3L, DYNC1H1, EDN1, EEF2, EGFR, EHD4, EIF2AK2, EIF3C, EIF4A2, EIF4G1, ELF3, ELK3, ENO1, EP400, EPHA2, EPSTI1, ERBB2, EREG, ERRFI1, ETS1, ETS2, ETV7, EZR, F3, FASN, FDFT1, FERMT2, FGF2, FGFR2, FLNA, FOSL1, FST, FSTL3, GABRP, GADD45A, GBP1, GBP3, GBP4, GCN1, GOLGA8B, GPRC5A, GPRIN3, GRB7, GRIN2A, H1-0, HBEGF, HCFC1, HELZ2, HERC1, HERC5, HERC6, HIF1A, HIP1R, HK2, HMGCS1, HNF1B, HNRNPH1, HS3ST1, HSH2D, HSP90AA1, HSP90AB1, HSPA1A, HSPA1B, HSPA5, HSPA8, HSPG2, HUWE1, ICAM1, IDI1, IDO1, IFI16, IFI27, IFI44, IFI44L, IFI6, IFIH1, IFIT1, IFIT2, IFIT3, IFIT5, IFITM1, IFITM3, IFNB1, IFNL1, IFNL2, IFNL3, IL15RA, IL1RAP, IL6, INCENP, INHBA, INSIG1, INTS1, IQGAP3, IRAK2, IRF1, IRF2, IRF7, ISG15, ISG20, ITGA2, ITGB1, ITGB4, ITGB6, ITPR3, IVNS1ABP, JUN, KHDC4, KIAA1671, KIF20A, KITLG, KLF4, KLF6, KMT2B, KMT2D, KRT17, KRT18, KRT19, KRT7, KRT8, KRTAP2-3, LAMA5, LAMC1, LAMC2, LAMP3, LAP3, LDLR, LENG8, LGALS3BP, LIF, LMO2, LRATD2, MAFF, MAP2K3, MAP4K4, MARCKS, MASTL, MCL1, MCM5, MEGF8, MET, MKI67, MOB3C, MSMO1, MT-ATP6, MT-ATP8, MT-CO1, MT-CO2, MT-CO3, MT-CYB, MT-ND1, MT-ND2, MT-ND3, MT-ND4, MT-ND4L, MT-ND5, MT-ND6, MTAP, MTHFD2, MUC5AC, MX1, MX2, MYADM, MYD88, MYH9, N4BP1, NAMPT, NBEAL2, NCOA7, NEDD1, NF2, NFKBIA, NIPAL4, NKTR, NLRC5, NNMT, NR1D1, NR2F2, NRGN, NSD1, NT5C3A, NT5E, OAS1, OAS2, OAS3, OASL, OGFR, ONECUT3, OSMR, PABPC1L, PALLD, PALMD, PARP10, PARP12, PARP14, PARP9, PDE5A, PDGFB, PEG10, PHLDA1, PICALM, PIK3AP1, PITPNB, PKD1, PLAU, PLAUR, PLEC, PLEKHA4, PLSCR1, PLXNA3, PMAIP1, PMEPA1, PML, PNPT1, POLE, POLR3G, PPM1K, PPP1R10, PPP1R15A, PRAG1, PRKD2, PRKDC, PRPF8, PRR15, PRRG1, PSMD3, PTPRF, RAI14, RASA1, RASGRP3, RBM14, RBM43, RECQL4, RHOT2, RIGI, RND3, RNF122, RNF19B, RSAD2, RTP4, SAMD9, SAMD9L, SAMHD1, SCD, SDC4, SDK1, SEC14L1, SEC61A1, SEMA7A, SERPINB9, SH2B1, SH2B3, SHISA5, SHROOM3, SINHCAF, SLC20A1, SLC2A1, SLC39A10, SLC4A7, SLC7A11, SLFN5, SOCS1, SOCS3, SOX9, SP100, SP110, SPATA13, SPP1, SPSB1, SPTAN1, SPTBN1, SPTBN2, SRRM2, SRSF7, ST3GAL1, STARD4, STAT1, STAT2, SYT13, TAP1, TDRD7, TENT5A, TFRC, TGFA, TGM2, THBS1, THEMIS2, TINAGL1, TIPARP, TLDC2, TM4SF1, TMEM140, TMSB4X, TNFAIP3, TNFRSF10A, TNFRSF10B, TNFRSF21, TNFSF10, TNRC18, TNS3, TOP2A, TOP3A, TPM1, TRAM1, TRANK1, TRIB1, TRIM14, TRIM21, TRIM22, TRIM25, TRIM26, TRIM28, TRIM38, TRIM5, TRIM56, TRIM69, TTC39B, TUBA1C, TUBA4A, TXNIP, UBASH3B, UBC, UBE2H, UBE2L6, UGGT1, USP18, VAV3, VEGFA, WDR90, WNK2, WNT7A, WWTR1, XAF1, ZBTB33, ZBTB42, ZC3HAV1, ZCCHC14, ZCCHC2, ZFHX3, ZFP36L1, ZFP36L2, ZMIZ2, ZNF107, ZNF445, ZNFX1, ZZEF1
Column: Data_Sheet_3.XLSX-6hpi-IAV_vs_6hpi-Mock-gene_Symbol
Caption: summarized together with log2 of fold changes based on MRN, TPM or RPKM normalization (**Supplementary Data S3**)  Click here for additional data file

Genes (22): ACTB, ACTG1, ACTN4, ANXA2, CAV2, CD44, CXCL5, CXCL8, EGR1, ID1, IFIT1, IFIT2, IFIT3, ITGB1, KRT8, LAMB3, NFKBIA, PLAU, SDC4, TM4SF1, TMSB4X, TNFRSF10B
Column: Data_Sheet_3.XLSX-6hpi-RV_vs_6hpi-Mock-ensembl_ID; Data_Sheet_3.XLSX-6hpi-RV_vs_6hpi-Mock-gene_Symbol
Caption: summarized together with log2 of fold changes based on MRN, TPM or RPKM normalization (**Supplementary Data S3**)  Click here for additional data file

Paper: PMC7396524
